Source: Rummagene, which extracts columns of genes from supplementary tables. Genes are given as human symbols even where the study used another organism, and not in the table's order.

Genes (2079): A2M A2ML1 A4GNT AADAC AADACL2 AAMDC AARD ABCB10 ABCC5 ABCC9 ABCF3 ABHD16B ABRA ACAD11 ACAD9 ACAP2 ACBD3 ACBD6 ACER3 ACOT8 ACP3 ACP6 ACRBP ACSM4 ACSS2 ACTA1 ACTL10 ACTL6A ACTN2 ACTRT3 ADA ADAM15 ADAMTS12 ADAMTSL4 ADAR ADCK5 ADCY5 ADCY8 ADGRB1 ADGRE2 ADGRE3 ADGRL1 ADHFE1 ADIPOQ ADIPOR2 ADNP ADRM1 ADSS2 AEBP2 AGO2 AGT AGTR1 AHCTF1 AHCY AHRR AHSG AICDA AKAP3 AKAP8 AKAP8L AKIRIN1 AKT3 ALG3 ALG8 AMN1 AMOTL2 ANAPC13 ANGPT1 ANGPT4 ANKRD27 ANKRD34A ANKRD35 ANKRD46 ANKUB1 ANO2 ANP32E ANXA13 ANXA9 AP2M1 APCDD1L APH1A APOBEC1 APOD APOLD1 AQP10 AQP11 ARC ARF1 ARFGAP1 ARFGEF1 ARFGEF2 ARFRP1 ARHGDIB ARHGEF11 ARHGEF2 ARHGEF26 ARID4B ARL14 ARMC1 ARMC10 ARMC8 ARNT ART4 ARV1 ASAP1 ASF1B ASH1L ASIP ASPH ASTE1 ASXL1 ATAD2 ATF7IP ATG3 ATN1 ATP11B ATP13A3 ATP13A4 ATP13A5 ATP1B3 ATP2C1 ATP5F1E ATP6V0D2 ATP6V1A ATP6V1C1 ATP8B2 ATP9A ATR ATXN1 AURKA AZIN1 B3GALNT1 B3GALNT2 B3GNT5 B3GNT6 B4GALNT3 B4GALT5 BAALC BCAN BCAS1 BCAS4 BCAT1 BCHE BCL2L1 BCL2L14 BCL6 BCL9 BDH1 BFSP2 BGLAP BHLHE22 BHLHE23 BHLHE41 BIRC7 BMAL2 BMP7 BMP8A BMP8B BNIPL BOC BOLA1 BOP1 BORCS5 BPIFA1 BPIFA2 BPIFA3 BPIFB1 BPIFB2 BPIFB3 BPIFB4 BPIFB6 BRD4 BRD9 BRME1 BTLA C12orf57 C12orf60 C12orf71 C19orf12 C19orf53 C1R C1RL C1S C1orf198 C1orf210 C1orf226 C1orf35 C1orf50 C1orf54 C1orf56 C20orf144 C20orf173 C20orf202 C20orf204 C20orf96 C2CD5 C3AR1 C3orf70 C8orf33 C8orf34 C8orf76 CA1 CA13 CA14 CA2 CA3 CA8 CABLES2 CACNA1A CACNA1C CACNA2D4 CALB1 CALR CAMK2N2 CAP1 CAP2 CAPN5 CAPN9 CAPRIN2 CAPZA3 CASP14 CASR CASS4 CATSPERE CATSPERQ CBFA2T2 CBLN4 CC2D1A CCDC127 CCDC191 CCDC39 CCDC50 CCDC77 CCDC80 CCDC91 CCM2L CCN4 CCN5 CCND2 CCND3 CCNE1 CCNE2 CCNL1 CCSAP CCT3 CD160 CD163 CD163L1 CD1D CD200R1 CD200R1L CD27 CD4 CD40 CD47 CD5L CD69 CD83 CD9 CDC42BPA CDC42SE1 CDCA3 CDH17 CDH22 CDH26 CDH4 CDK5RAP1 CDKAL1 CDKN1B CDV3 CEBPB CELF3 CEP170 CEP19 CEP250 CEP63 CEP70 CEP72 CERS2 CFAP141 CFAP144 CFAP418 CFAP44 CFAP57 CFAP92 CGN CHD1L CHD4 CHD7 CHML CHMP4B CHMP4C CHRAC1 CHRD CHRM3 CHRNA4 CHRNB2 CHST2 CHTOP CIART CIBAR1 CIMIP1 CITED4 CKS1B CLCN2 CLDN1 CLDN11 CLDN16 CLDN18 CLDN19 CLEC12A CLEC12B CLEC17A CLEC1A CLEC1B CLEC2A CLEC2B CLEC2D CLEC4A CLEC4C CLEC4D CLEC4E CLEC6A CLEC7A CLEC9A CLK2 CLNS1A CLPTM1L CLRN1 CLSTN2 CLSTN3 CLVS1 CMAS CNBD1 CNBD2 CNBP CNGB3 CNST COA6 COG2 COL14A1 COL20A1 COL22A1 COL6A5 COL6A6 COL9A2 COL9A3 COLEC10 COMMD2 COMMD5 COMMD7 COPB2 COPG1 COPS5 COPS7A COQ8A COX20 COX4I2 COX6C CP CPA3 CPA6 CPB1 CPN2 CPNE1 CPNE3 CPNE4 CPQ CPSF1 CRABP2 CRACR2A CRCT1 CREB3L4 CREBL2 CRH CRISPLD1 CRNN CRTC2 CRYGS CSE1L CSMD3 CSNK2A1 CSPP1 CSTA CSTF1 CTCFL CTHRC1 CTPS1 CTSA CTSK CTSS CTSZ CYC1 CYP11B1 CYP11B2 CYP24A1 CYP4F12 CYP4F22 CYP4F3 CYP4F8 CYP7B1 CYRIB DAND5 DAP3 DBNDD2 DBR1 DCAF13 DCAF15 DCAF4L2 DCP1B DCST1 DCST2 DCSTAMP DCUN1D1 DDR2 DDX27 DDX39A DDX47 DECR1 DEFB115 DEFB116 DEFB118 DEFB119 DEFB121 DEFB123 DEFB124 DEFB127 DEFB128 DEFB129 DEFB132 DEK DENND3 DENND4B DENND5B DEPTOR DERA DERL1 DESI2 DGAT1 DGKG DHX36 DIDO1 DIPK2A DISC1 DLG1 DLGAP4 DNAAF11 DNAH14 DNAI7 DNAJB1 DNAJB11 DNAJB8 DNAJC13 DNAJC19 DNAJC2 DNAJC5 DNAJC5B DNASE2 DNMT3B DNTTIP1 DOK5 DPM1 DPM3 DPPA3 DPY19L3 DPY19L4 DPYS DRC8 DRC9 DRD3 DSCC1 DSN1 DTX3L DUSP15 DUSP16 DVL3 DYNLRB1 DYNLT2B DYRK4 DZIP1L E2F1 E2F3 E2F5 EBAG9 EBF4 EBNA1BP2 ECE2 ECM1 ECT2 EDARADD EDEM2 EDN3 EEF1A2 EEF1D EEFSEC EFCAB12 EFCAB8 EFCC1 EFNA1 EFNA3 EFNA4 EFR3A EGLN1 EHHADH EID2 EID2B EIF2A EIF2B5 EIF2S2 EIF3E EIF3H EIF4A2 EIF4G1 EIF5A2 EIF6 ELMO2 ELOC EMC2 EMG1 EMP1 EMSY ENAH ENO2 ENPP2 ENSA ENTREP3 ENY2 EPB41L1 EPHB1 EPHB3 EPHX1 EPHX3 EPPIN EPPK1 EPS8 ERC1 ERGIC2 ERGIC3 ERICH5 ERICH6 ERMAP ERO1B ERP27 ESRP1 ESYT3 ETFBKMT ETFRF1 ETNK1 ETV3 ETV3L ETV5 ETV6 EXO1 EXO5 EXOC3 EXOC8 EXOSC4 EXT1 EYA1 EYA2 FABP12 FABP4 FABP5 FABP9 FAIM FAM110A FAM131A FAM135B FAM162A FAM209A FAM209B FAM217B FAM234B FAM43A FAM89A FAM8A1 FAM90A1 FAM91A1 FAR2 FARSA FBXL13 FBXL14 FBXL6 FBXO32 FBXO43 FBXO45 FCGR1A FCRL1 FCRL2 FCRL3 FCRL4 FCRL5 FDPS FDX2 FER1L6 FERRY3 FETUB FGF12 FGF23 FGF6 FGFR1OP2 FGFR3 FH FITM2 FKBP1A FKBP4 FLAD1 FLG FLG2 FMN2 FMO5 FNDC11 FNDC3B FOXH1 FOXJ2 FOXL2 FOXL2NB FOXM1 FOXS1 FRS2 FSAF1 FXR1 FYTTD1 FZD6 GAB2 GABARAPL1 GABPB2 GADD45GIP1 GALNT2 GALNT8 GAPDH GATA2 GATA5 GATAD2B GBA1 GCDH GCNT7 GCSAML GDAP1 GDAP1L1 GDF3 GDF5 GDF6 GDPD4 GEM GFM1 GFOD1 GFUS GGH GGPS1 GGT7 GHSR GID8 GIPC1 GJA5 GJA8 GJC2 GK5 GLI4 GLIS3 GLMP GMEB2 GMFG GML GMPS GNAS GNB3 GNB4 GNG4 GNPAT GNRH2 GOLIM4 GOLPH3L GOLT1B GON4L GP5 GP9 GPAA1 GPATCH4 GPHRA GPHRB GPIHBP1 GPR137B GPR149 GPR156 GPR160 GPR162 GPR171 GPR19 GPR20 GPR87 GPRC5A GPRC5D GPT GRAMD1C GREM2 GRHL2 GRIN2B GRINA GRK7 GSDMC GSDMD GSG1 GSK3B GSS GTSF1L GUCY2C GUK1 GYG1 GYS2 H1-10 H2AC18 H2AC19 H2AC20 H2AC21 H2AC25 H2AJ H2BC18 H2BC21 H2BC26 H3-3A H3-4 H3C13 H3C14 H3C15 H4C14 H4C15 H4C16 HACD2 HACL2 HAPLN2 HAS2 HAX1 HCK HCN3 HDGF HEATR1 HEBP1 HEG1 HELZ2 HES1 HEY1 HEYL HGH1 HHLA1 HIVEP3 HJV HLTF HM13 HMCES HNF4A HNRNPU HORMAD1 HPCAL4 HPS3 HRG HRH3 HRNR HSF1 HSPBAP1 HTR3C HTR3D HTR3E HYCC1 IAPP IBA57 ICAM1 ICAM4 ICAM5 ID1 ID4 IDH3B IER2 IFFO1 IFNL1 IFNL2 IFNL3 IFT122 IFT52 IFT57 IFT70A IFT80 IGF2BP2 IGSF10 IL12A IL1RAP IL20RB IL27RA IL6R ILF2 IMPA1 ING4 INSRR INTS13 INTS3 INTS4 INTS8 IPO8 IQCJ IQGAP3 IQSEC3 IRAG2 IRF2BP2 ISG20L2 ISY1 ITCH ITFG2 ITGA10 ITGB5 ITPKB ITPR2 IVL JAG1 JMJD4 JPH1 JPH2 JRK JTB KBTBD12 KCNA1 KCNA5 KCNA6 KCNAB1 KCNB1 KCNB2 KCNG1 KCNJ8 KCNK1 KCNK15 KCNK9 KCNMB2 KCNMB3 KCNN3 KCNQ2 KCNQ3 KCNQ4 KCNS1 KCNS2 KCNV1 KCTD14 KCTD21 KDM1B KDM4A KDM5A KHDC4 KHDRBS3 KIF13A KIF26B KIF3B KIFC2 KIRREL1 KLF1 KLF10 KLHL24 KLHL38 KLHL42 KLHL6 KLRB1 KLRC1 KLRC2 KLRC3 KLRC4 KLRD1 KLRF1 KLRG1 KLRK1 KMO KNG1 KPLCE KPNA1 KPNA4 KPRP KRAS KRTCAP2 KY L3MBTL1 LACTB2 LAG3 LAMA5 LAMC2 LAMP3 LAMTOR2 LAPTM4B LCE1A LCE1B LCE1C LCE1E LCE1F LCE2A LCE2B LCE2C LCE2D LCE3A LCE3B LCE3C LCE3D LCE3E LCE4A LCE5A LCE6A LDHB LEFTY1 LEFTY2 LEKR1 LELP1 LENEP LETM1 LGALS13 LGALS8 LIME1 LIN9 LINGO4 LIPH LIX1L LKAAEAR1 LMLN LMNA LMNTD1 LMO3 LPAR5 LPCAT1 LPCAT3 LPP LRATD2 LRCH3 LRFN1 LRP12 LRP6 LRRC14 LRRC15 LRRC17 LRRC23 LRRC24 LRRC31 LRRC32 LRRC34 LRRC69 LRRC71 LRRCC1 LRRIQ4 LRRK1 LRTM2 LSG1 LSM14B LTAP1 LTBR LXN LY6D LY6E LY6H LY6K LY96 LYL1 LYNX1 LYPD2 LYSMD1 LYST M6PR MACF1 MAF1 MAFA MAGEF1 MAGOHB MAL2 MANSC1 MAP10 MAP1LC3A MAP1LC3C MAP3K13 MAP6D1 MAPK15 MAPRE1 MASP1 MAST1 MATN2 MATN4 MB21D2 MBD4 MBNL1 MBOAT1 MC3R MCCC1 MCF2L2 MCL1 MCMDC2 MCTS2 MCUR1 ME3 MECOM MED12L MED21 MED29 MED30 MEF2D MELTF METTL25B MEX3A MFAP5 MFN1 MFSD1 MFSD2A MGP MGST1 MIMS2 MINDY1 MISO1 MIX23 MIXL1 MLF1 MLF2 MLLT11 MME MMP16 MMP24 MMP9 MOCS3 MPL MRAS MRGBP MRI1 MROH1 MROH6 MRPL13 MRPL24 MRPL3 MRPL4 MRPL47 MRPL51 MRPL55 MRPL9 MRPS21 MRPS22 MRPS26 MRPS28 MRPS35 MSC MSL2 MSTO1 MTBP MTCL2 MTDH MTERF3 MTFR1 MTG2 MTMR11 MTR MTSS1 MTX1 MUC1 MUC20 MUC4 MYBL1 MYBL2 MYC MYCL MYH7B MYL9 MYLK2 MYNN MYO7A MYT1 NAA50 NAALADL2 NACC1 NANOG NANOS3 NAPEPLD NAPRT NARS2 NAXE NBN NBPF10 NBPF11 NBPF14 NBPF15 NCALD NCAPD2 NCAPG2 NCBP2 NCCRP1 NCEH1 NCK1 NCOA2 NCOA3 NCOA5 NCOA6 NDRG1 NDRG3 NDUFA9 NDUFAF6 NDUFB5 NDUFB7 NDUFB9 NDUFC2 NDUFS5 NECAB1 NECAB3 NECAP1 NEK11 NELFCD NES NEURL2 NFATC2 NFIX NFS1 NFYC NHLRC1 NID1 NINJ2 NIPAL2 NKAIN3 NKAIN4 NKD2 NLGN1 NLRP3 NMD3 NME9 NMNAT2 NMNAT3 NOL4L NOL7 NOP2 NOP56 NOS1AP NOTCH3 NPBWR2 NPEPL1 NPHP3 NPR1 NRBP2 NRIP2 NRROS NRSN2 NSFL1C NSMCE2 NT5C1A NTAQ1 NTF3 NTPCR NTRK1 NTSR1 NUDCD1 NUDT16 NUDT17 NUDT19 NUP133 NUP153 NUP210L OAZ3 OBSCN OC90 OCSTAMP ODF1 OGFR OLR1 OMP OPA1 OPLAH OPN3 OPRL1 OR10H2 OR10H3 OR11L1 OR13G1 OR14A16 OR14C36 OR1C1 OR1I1 OR2AK2 OR2B11 OR2C3 OR2G2 OR2G3 OR2G6 OR2L13 OR2L2 OR2L3 OR2L8 OR2M2 OR2M3 OR2M4 OR2M5 OR2M7 OR2T1 OR2T10 OR2T11 OR2T12 OR2T2 OR2T27 OR2T29 OR2T3 OR2T33 OR2T34 OR2T35 OR2T4 OR2T5 OR2T6 OR2T8 OR2W3 OR6F1 OR7A10 OR7A17 OR7A5 OR7C1 OR7C2 OSBPL2 OSER1 OSGIN2 OSR2 OSTN OTOL1 OTUD6B OTUD7B OXR1 P2RY1 P2RY12 P2RY13 P2RY14 P3H1 P3H2 P3H3 PABPC1 PABPC1L PABPC4 PAF1 PAG1 PAK1 PAK2 PAK4 PALM3 PAQR6 PAQR9 PARD6B PARL PARP1 PARP10 PARP11 PARP14 PARP15 PARP9 PAX8 PBXIP1 PCCB PCIF1 PCK1 PCMTD2 PCNX2 PCOLCE2 PCYT1A PDCD10 PDCD5 PDCD6 PDE11A PDE3A PDE6H PDE7A PDP1 PDRG1 PDYN PDZK1 PEAR1 PEDS1 PEDS1-UBE2V1 PEPD PEX11B PEX5 PEX5L PFDN4 PFN2 PGBD5 PGC PGLYRP2 PGLYRP3 PGLYRP4 PHACTR1 PHACTR3 PHB2 PHC1 PHC3 PHF20 PHF20L1 PI15 PI3 PI4KB PIANP PIAS3 PIGT PIGU PIGX PIGZ PIK3C2G PIK3CA PIK3CB PIK3R4 PIP4P2 PIP5K1A PKHD1L1 PKIG PKLR PKN1 PLAAT1 PLAGL2 PLBD1 PLCB1 PLCB4 PLCH1 PLCZ1 PLD1 PLD5 PLEC PLEKHA5 PLEKHF1 PLEKHF2 PLEKHG2 PLEKHG6 PLEKHO1 PLOD2 PLS1 PLSCR1 PLSCR2 PLSCR4 PLSCR5 PLTP PMEPA1 PMF1 PMP2 PMPCB PMVK PODNL1 POFUT1 POGZ POLR2H POLR2K POLR3C POLR3GL POP1 POP4 POU5F1B PPDPF PPFIBP1 PPIAL4A PPIAL4D PPIAL4E PPIAL4F PPIH PPM1L PPP1R16A PPP1R2 PPP1R3D PPP1R42 PPP2R3A PPT1 PRB1 PRB2 PRB3 PRB4 PRCC PRDM14 PRELID3B PREX1 PREX2 PRH1 PRH2 PRKAB2 PRKACA PRKCI PRMT8 PROCR PRPF3 PRPF6 PRR23A PRR23B PRR23C PRR4 PRSS1 PRSS38 PRUNE1 PSCA PSD4 PSEN2 PSKH2 PSMA7 PSMB4 PSMC2 PSMD2 PSMD4 PSMF1 PTDSS1 PTGER1 PTGIS PTHLH PTK2 PTK6 PTMS PTP4A3 PTPN1 PTPN6 PTPRO PTPRT PTX3 PUF60 PXMP4 PXYLP1 PYCR2 PYCR3 PYDC2 PYGO2 PYROXD1 PZP QTRT2 R3HDML RAB13 RAB22A RAB25 RAB2A RAB43 RAB4A RAB5IF RAB6B RAB7A RAD21 RAD21L1 RAD23A RAD51AP1 RAD52 RAD54B RAE1 RALY RALYL RANBP9 RAP2B RARRES1 RASA2 RASAL3 RASSF8 RAVER1 RBBP8NL RBCK1 RBIS RBM12 RBM12B RBM34 RBM38 RBM39 RBM8A RBP1 RBP2 RBP5 RBPJL RDH10 RECQL RECQL4 REM1 REP15 RERG RERGL RFC4 RFX1 RFX5 RGS19 RGS22 RGS7 RGS9BP RHBG RHNO1 RHO RHOU RHPN1 RIDA RIIAD1 RIMKLB RIMS2 RIMS3 RIMS4 RIPK2 RIPOR3 RIT1 RLF RLN3 RMDN1 RMP64 RNASEH2A RNF114 RNF115 RNF13 RNF139 RNF144B RNF168 RNF182 RNF187 RNF19A RNF7 ROMO1 RORC RPL22L1 RPL30 RPL35A RPL39L RPL7 RPL8 RPN1 RPRD2 RPS21 RPS27 RPTN RRM2B RRS1 RSF1 RSPO2 RSPO4 RSRC1 RTBDN RTEL1 RTF2 RTP1 RTP2 RTP4 RUBCN RUNX1T1 RUSC1 RUVBL1 RXFP4 RYK RYR2 S100A1 S100A10 S100A11 S100A12 S100A13 S100A14 S100A16 S100A2 S100A3 S100A4 S100A5 S100A6 S100A7 S100A7A S100A8 S100A9 S1PR2 SACK1A SACK1C SACK1H SALL4 SAMD1 SAMD10 SAMD12 SAMD4B SAMD7 SAMHD1 SBSPON SCAMP3 SCAND1 SCAPER SCCPDH SCHIP1 SCMH1 SCNM1 SCNN1A SCRIB SCRT1 SCRT2 SCX SDC2 SDC4 SDCBP2 SDCCAG8 SDE2 SDHA SEC22A SEC61A1 SEC62 SELENBP1 SELENOT SELENOV SEMA4A SEMA5B SEMA6C SEMG1 SEMG2 SENP2 SENP5 SERINC3 SERP1 SERPINI1 SERPINI2 SETDB1 SF3B4 SGK2 SGK3 SH2D1B SH2D2A SHARPIN SHC1 SHE SHOX2 SI SIAH2 SIDT1 SIPA1L2 SIRPA SIRPB1 SIRPB2 SIRPD SIRPG SIRT5 SKIL SLA SLA2 SLC10A5 SLC12A5 SLC12A7 SLC12A8 SLC13A3 SLC17A9 SLC1A6 SLC25A32 SLC25A36 SLC25A44 SLC26A5 SLC26A7 SLC27A3 SLC2A1 SLC2A10 SLC2A14 SLC2A2 SLC2A3 SLC2A4RG SLC30A8 SLC33A1 SLC33A2 SLC35A5 SLC35F3 SLC35G2 SLC35H1 SLC38A1 SLC38A2 SLC39A1 SLC39A4 SLC45A4 SLC49A4 SLC50A1 SLC51A SLC52A2 SLC52A3 SLC6A12 SLC6A13 SLC6A18 SLC6A19 SLC6A3 SLC7A13 SLC7A14 SLC9A3 SLC9A8 SLC9A9 SLCO1A2 SLCO1B1 SLCO1B3 SLCO1B3-SLCO1B7 SLCO1C1 SLCO2A1 SLCO4A1 SLCO5A1 SLFNL1 SLITRK3 SLPI SLURP1 SLX4IP SMAP2 SMC4 SMCO1 SMCO2 SMCO3 SMCP SMG5 SMYD3 SNAI1 SNAP47 SNAPIN SNPH SNRPB SNTA1 SNTB1 SNX16 SNX21 SNX27 SNX31 SNX4 SOX12 SOX14 SOX18 SOX2 SOX4 SOX5 SPAG1 SPAG4 SPATA16 SPATA2 SPATA25 SPATA46 SPATC1 SPICE1 SPINT3 SPINT4 SPMIP3 SPO11 SPRR1A SPRR1B SPRR2A SPRR2B SPRR2D SPRR2E SPRR2F SPRR2G SPRR3 SPRR4 SPRTN SPSB2 SPSB4 SPTSSB SPX SQLE SRMS SRP9 SRPRB SRSF6 SRXN1 SS18L1 SSPN SSR2 SSR3 SST ST3GAL1 ST3GAL3 ST6GAL1 ST8SIA1 STAG1 STAU1 STAU2 STK3 STK35 STK38L STK4 STMN2 STMN3 STRAP STUM STX10 STX16 STYK1 SUCNR1 SULF1 SULF2 SUN5 SV2A SVBP SYBU SYCE2 SYCN SYCP2 SYDE1 SYS1 SYT11 TAF2 TAF4 TAF5L TAPBPL TARBP1 TARS2 TAS2R10 TAS2R13 TAS2R14 TAS2R19 TAS2R20 TAS2R30 TAS2R31 TAS2R42 TAS2R43 TAS2R46 TAS2R50 TAS2R7 TAS2R8 TAS2R9 TATDN1 TBC1D20 TBC1D31 TBC1D7 TBCCD1 TBCE TBL1XR1 TCEA2 TCF15 TCFL5 TCHH TCHHL1 TDRD10 TDRD12 TDRKH TEAD4 TECR TEKTL1 TENM4 TERF1 TERT TF TFAP2C TFB2M TFDP2 TFEB TFRC TG TGIF2 TGM3 TGM6 THAP12 THBS3 THEM4 THEM5 THEM6 THPO THRSP TIE1 TIGAR TIGD5 TIGIT TIPARP TIPE2 TLDC2 TM4SF1 TM4SF18 TM4SF19 TM4SF4 TM7SF3 TM9SF4 TMC2 TMCC1 TMCO2 TMEM108 TMEM125 TMEM207 TMEM212 TMEM41A TMEM44 TMEM52B TMEM63A TMEM64 TMEM65 TMEM67 TMEM70 TMEM71 TMEM74 TMEM74B TMEM79 TMOD4 TMX4 TNFRSF11B TNFRSF1A TNFRSF6B TNFSF10 TNIK TNK2 TNNC2 TOMM20 TOMM34 TONSL TOP1MT TOPBP1 TOX TOX2 TP53INP1 TP53INP2 TP53RK TP53TG5 TP63 TPD52 TPD52L2 TPI1 TPM3 TPMT TPPP TPRG1 TPX2 TRA2B TRAM1 TRAPPC9 TRH TRHR TRIB1 TRIB3 TRIM11 TRIM17 TRIM42 TRIM46 TRIM55 TRIM58 TRIM59 TRIM67 TRIP13 TRIQK TRIT1 TRMT1 TRPA1 TRPC1 TRPC4AP TRPS1 TSACC TSC22D2 TSHZ2 TSHZ3 TSKU TSNARE1 TSNAX TSPAN9 TSPYL5 TTC13 TTC14 TTC24 TTLL9 TTPA TTPAL TUBB1 TUFT1 TULP3 TXNIP TYW2 U2SURP UAP1 UBA5 UBAP2L UBE2C UBE2Q1 UBE2V1 UBE2W UBQLN4 UBR5 UBXN7 UCKL1 UHMK1 UQCC1 UQCRB UQCRFS1 URB2 URI1 USF3 USP13 USP35 USP5 UTP23 UTS2B UVRAG VAMP1 VAPB VCPIP1 VEPH1 VHLL VIRMA VN1R5 VPS13B VPS28 VPS45 VPS72 VPS8 VSTM2B VWA5B2 VWF VXN WASHC5 WBP11 WDR49 WDR53 WDR5B WDR64 WDR97 WFDC10A WFDC10B WFDC11 WFDC12 WFDC13 WFDC2 WFDC3 WFDC5 WFDC6 WFDC8 WFDC9 WIZ WNK1 WNT11 WNT3A WNT5B WNT9A WWP1 WWTR1 XKR7 XKR9 XRN1 XXYLT1 YBX1 YBX3 YEATS2 YJU2B YTHDF1 YTHDF3 YWHAB YWHAZ YY1AP1 ZBBX ZBP1 ZBTB10 ZBTB18 ZBTB20 ZBTB38 ZBTB46 ZBTB7B ZC3H3 ZCCHC3 ZDHHC11 ZDHHC19 ZDHHC23 ZFAND1 ZFAT ZFP36 ZFP41 ZFP64 ZFP69 ZFP69B ZFPM2 ZFTRAF1 ZGPAT ZHX1 ZHX2 ZIC1 ZIC4 ZMAT3 ZMPSTE24 ZMYND8 ZNF124 ZNF148 ZNF16 ZNF217 ZNF250 ZNF251 ZNF333 ZNF334 ZNF335 ZNF34 ZNF341 ZNF343 ZNF384 ZNF496 ZNF503 ZNF507 ZNF512B ZNF517 ZNF521 ZNF536 ZNF572 ZNF623 ZNF639 ZNF669 ZNF670 ZNF678 ZNF684 ZNF687 ZNF691 ZNF695 ZNF696 ZNF7 ZNF704 ZNF705A ZNF706 ZNF707 ZNF80 ZNF831 ZNFX1 ZP4 ZSWIM1 ZSWIM3 ZSWIM4
Column: pone.0011408.s011.xls-Genes-Genes_gained
Caption: SNP6 samples to identify “focal” and “broad” peaks (as defined in [22]) (Figure 1, **Table S2**)  Full list of frequent aberrations and genes.(0.71 MB XLS)  Click here for additional data file

Genes (23): ATP13A1 BBX CCNE1 CD47 COPE DDX49 FLII GATAD2A ISYNA1 JUND KXD1 LSM4 NDUFA13 POP4 PRPSAP2 RFXANK SUGP2 TMEM161A UBA52 UQCRFS1 URI1 ZNF14 ZNF93
Column: pone.0011408.s013.xls-Epxpr_corrgenome_wide_results-Unnamed_2
Caption: expression, and if there were correlation at the level of gene expression across regions (**Table S4**)  Expression of genes within associated aberrations.(0.04 MB XLS)  Click here for additional data file

Genes (11): ASXL1 BCL2L1 KIF3B MAPRE1 PLAGL2 PLXNB2 POP4 TM9SF4 TPX2 UQCRFS1 URI1
Column: pone.0011408.s013.xls-Epxpr_corrgenome_wide_results-Unnamed_3

Paper: PMC2937017
